Paper: PMC13640323
Source: Rummagene, which extracts columns of genes from supplementary tables. Genes are given as human symbols even where the study used another organism, and not in the table's order.

Column: 41065_2026_710_MOESM1_ESM.xlsx-Sheet1-m6ARGs
Genes (27): ALKBH5, CBLL1, ELAVL1, FMR1, FTO, HNRNPA2B1, HNRNPC, IGF2BP1, IGF2BP2, IGF2BP3, IGFBP1, IGFBP2, IGFBP3, LRPPRC, METTL14, METTL16, METTL3, RBM15, RBM15B, RBMX, WTAP, YTHDC1, YTHDC2, YTHDF1, YTHDF2, YTHDF3, ZC3H13

Column: 41065_2026_710_MOESM2_ESM.xlsx-Supplementary_Table_2-PCD_RGs
Genes (1486): AATF, ABCA2, ABCB9, ABCC1, ABHD2, ABHD4, ABL1, ABL2, ACAA2, ACACA, ACER2, ACKR3, ACO1, ACP2, ACP5, ACSF2, ACSL1, ACSL3, ACSL4, ACSL5, ACSL6, ACVR1, ACVR1B, ADCY10, ADGRE2, ADGRG1, ADORA1, ADPRS, ADRA1A, ADRB2, AEN, AFP, AGA, AGER, AGT, AGTR2, AIFM1, AIFM2, AIM2, AIRE, AKR1C1, AKR1C2, AKR1C3, AKT1, AKT2, AKT3, ALOX12, ALOX15, ALOX5, AMBRA1, ANGPTL2, ANGPTL4, ANKRD13C, ANXA5, ANXA6, AP1B1, AP1G1, AP1M1, AP1M2, AP1S1, AP1S2, AP1S3, AP3B1, AP3B2, AP3D1, AP3M1, AP3M2, AP3S1, AP3S2, AP4B1, AP4E1, AP4M1, AP4S1, APAF1, APOBEC3G, APPL1, AR, ARF1, ARF6, ARHGEF2, ARHGEF7, ARL6IP5, ARL8B, ARMC10, ARRB2, ARSA, ARSB, ARSG, ASAH1, ASAH2, ATF3, ATF4, ATF6, ATG101, ATG13, ATG14, ATG2A, ATG2B, ATG5, ATG7, ATM, ATP10B, ATP13A2, ATP23, ATP2A1, ATP2A3, ATP5IF1, ATP5MC3, ATP6AP1, ATP6V0A1, ATP6V0A2, ATP6V0A4, ATP6V0B, ATP6V0C, ATP6V0D1, ATP6V0D2, ATP6V0E1, ATP6V0E2, ATP6V1A, ATP6V1B1, ATP6V1B2, ATP6V1C1, ATP6V1C2, ATP6V1D, ATP6V1E1, ATP6V1E2, ATP6V1G1, ATP6V1G2, ATP6V1H, ATP7A, ATP7B, AUP1, AURKA, AVP, BACH1, BAD, BAG1, BAG3, BAG5, BAG6, BAK1, BAX, BBC3, BCAP31, BCAR1, BCL10, BCL2, BCL2A1, BCL2L1, BCL2L10, BCL2L11, BCL2L12, BCL2L14, BCL2L15, BCL2L2, BCL3, BCLAF1, BDKRB2, BDNF, BECN1, BID, BIK, BIRC2, BIRC3, BIRC5, BIRC6, BLK, BLOC1S1, BLOC1S2, BMF, BMP4, BMP5, BMP6, BMPR1B, BNIP3, BNIP3L, BOK, BORCS5, BORCS6, BRAF, BRCA1, BRCA2, BRMS1, BRSK2, BSG, BST2, BTK, C9orf72, CA9, CAAP1, CALCOCO2, CALR, CAMK2B, CAMKK2, CAMP, CAPN1, CAPN2, CAPNS1, CARS1, CASP1, CASP10, CASP12, CASP2, CASP3, CASP4, CASP5, CASP6, CASP7, CASP8, CASP8AP2, CASP9, CAV1, CBL, CBS, CCAR2, CCDC178, CCK, CCN1, CCN2, CCN6, CCND1, CCR4, CCR7, CD14, CD151, CD164, CD24, CD27, CD28, CD300A, CD36, CD38, CD3E, CD4, CD44, CD5, CD63, CD68, CD70, CD74, CD84, CD8A, CD8B, CDC37, CDC42, CDCP1, CDH1, CDH2, CDH3, CDIP1, CDK11A, CDK11B, CDK4, CDK5, CDK5R1, CDK6, CDKN1A, CDKN1B, CDKN2A, CDKN2D, CDKN3, CEACAM1, CEACAM3, CEACAM5, CEACAM6, CEBPB, CEMIP, CFD, CFLAR, CHAC1, CHCHD10, CHEK2, CHGA, CHMP1A, CHMP2A, CHMP2B, CHMP3, CHMP4A, CHMP4B, CHMP4C, CHMP5, CHMP6, CHMP7, CHUK, CIB1, CIDEB, CISD1, CISD2, CLDN1, CLEC16A, CLN3, CLN5, CLNK, CLTA, CLTB, CLTC, CLTCL1, CLU, COA8, COL13A1, COL2A1, COL4A2, CP, CPEB2, CPLX2, CPT1A, CPTP, CRADD, CREB3, CREB3L1, CRH, CRIP1, CRYAB, CS, CSF1, CSF2, CSF3, CSNK2A1, CSNK2A2, CSPG4, CTDSP2, CTH, CTNNA1, CTNNB1, CTNND1, CTNS, CTSA, CTSB, CTSC, CTSD, CTSE, CTSF, CTSG, CTSH, CTSK, CTSL, CTSO, CTSS, CTSV, CTSW, CTSZ, CTTN, CUL1, CUL2, CUL3, CUL4A, CUL5, CX3CL1, CX3CR1, CXCL1, CXCL12, CXCL8, CXCR3, CXCR4, CYBB, CYCS, CYLD, CYP1B1, DAB2IP, DAP, DAP3, DAPK1, DAPK2, DAPK3, DAPL1, DAXX, DBH, DBT, DCC, DCN, DDIAS, DDIT3, DDIT4, DDRGK1, DDX3X, DDX47, DDX5, DEDD, DEDD2, DEF8, DELE1, DEPDC5, DEPP1, DEPTOR, DHRSX, DIABLO, DIAPH1, DIDO1, DLAT, DLD, DLST, DNAJA1, DNAJC10, DNASE2, DNASE2B, DNM1L, DOCK1, DPF2, DPP4, DRAM1, DRAM2, DSTYK, DYRK2, E2F1, E2F2, EDA2R, EDIL3, EEF1A1, EEF1A2, EEF2K, EGF, EGFR, EIF2AK2, EIF2AK3, EIF2AK4, EIF2S1, EIF4G1, EIF4G2, ELANE, ELAPOR1, ELK1, ELL3, EMC2, ENO1, ENTPD1, ENTPD4, EP300, EPHA2, EPHB6, EPM2A, EPO, ERBB2, ERBB3, ERCC4, ERCC6, ERN1, ERN2, ERO1A, ERP29, ETV4, EXOC1, EXOC4, EXOC7, EXOC8, EYA1, EYA2, EYA3, EYA4, EZH2, EZR, FADD, FADS2, FAF1, FAIM, FAIM2, FAM162A, FANCD2, FAS, FASLG, FASN, FASTK, FBH1, FBXL2, FBXO7, FBXW7, FDFT1, FDX1, FEM1B, FER, FERRY3, FES, FEZ1, FEZ2, FGA, FGB, FGF10, FGF2, FGFR1, FGFR3, FGG, FGR, FHIT, FIGNL1, FIS1, FLCN, FN1, FNIP2, FOXF1, FOXK1, FOXK2, FOXO1, FOXO3, FOXP3, FTH1, FTL, FTMT, FUCA1, FXN, FYCO1, FYN, FZD5, FZD9, G0S2, G6PC2, G6PD, GAA, GAB2, GABARAP, GALC, GALNS, GAPDH, GATA1, GATA2, GATA4, GBA1, GCC2, GCLC, GCLM, GCSH, GDF2, GDNF, GFAP, GFRAL, GGA1, GGA2, GGA3, GGCT, GHITM, GIT1, GLA, GLB1, GLI2, GLO1, GLS, GLS2, GLUD1, GLUD2, GM2A, GNAI2, GNAI3, GNPTAB, GNPTG, GNS, GOLGA2, GOT1, GPER1, GPR137, GPR137B, GPR15, GPR153, GPSM1, GPX1, GPX4, GRHL2, GRINA, GSDMA, GSDMB, GSDMC, GSDMD, GSDME, GSK3A, GSK3B, GSKIP, GSS, GSTP1, GUSB, GZMB, HACD2, HAVCR2, HAX1, HDAC1, HDAC6, HERC1, HERPUD1, HEXA, HEXB, HGF, HGS, HGSNAT, HIC1, HIF1A, HINT1, HIP1, HIP1R, HIPK1, HIPK2, HK2, HMCN1, HMGA1, HMGB1, HMGB2, HMGCR, HMOX1, HNRNPK, HPS6, HRAS, HRC, HRK, HSBP1, HSP90AA1, HSP90B1, HSPA1A, HSPA1B, HSPA5, HSPA8, HSPB1, HSPB8, HTR2B, HTRA1, HTRA2, HTT, HUWE1, HYAL1, HYAL2, HYOU1, ICAM1, IDS, IDUA, IFI16, IFI27, IFI27L1, IFI27L2, IFI6, IFNA1, IFNAR1, IFNAR2, IFNB1, IFNG, IFNGR1, IFNGR2, IGF1, IGF1R, IGF2R, IKBKB, IKBKE, IKBKG, IL10, IL10RA, IL12A, IL13, IL13RA2, IL17A, IL17RA, IL18, IL19, IL1A, IL1B, IL1R1, IL1RAP, IL2, IL20RA, IL33, IL4, IL4R, IL6, IL6R, IL7, ILK, INCA1, ING2, ING5, INHBA, INHBB, INS, INSRR, IQGAP1, IREB2, IRF1, IRF2, IRF9, IRGM, ITGA2, ITGA3, ITGA4, ITGA5, ITGA6, ITGA8, ITGAM, ITGAV, ITGB1, ITGB3, ITGB4, ITM2C, ITPR1, ITPR3, ITPRIP, IVNS1ABP, JAK1, JAK2, JAK3, JMY, JUN, KAT5, KAT8, KDM1A, KDM3A, KDM4A, KDR, KEAP1, KIF1B, KIF25, KIF2C, KIT, KITLG, KL, KLF12, KLHL22, KLHL3, KRAS, KRT18, KRT8, KXD1, LACRT, LAMA3, LAMB3, LAMC2, LAMP1, LAMP2, LAMP3, LAMTOR1, LAMTOR2, LAMTOR3, LAMTOR4, LAMTOR5, LAPTM4A, LAPTM4B, LAPTM5, LARP1, LAT, LAT2, LATS1, LCK, LEP, LEPR, LGALS1, LGALS12, LGALS3, LGALS8, LGALS9, LGMN, LIAS, LIPA, LIPT1, LIPT2, LMO3, LPAR1, LPAR2, LPCAT3, LRP1, LRRK2, LRSAM1, LTB4R2, LTBR, LTF, LY96, LYN, LZTS1, M6PR, MADD, MAEL, MAGEA3, MAN2B1, MANBA, MAP1LC3A, MAP1LC3B, MAP1LC3C, MAP2K1, MAP2K2, MAP2K5, MAP3K5, MAP3K7, MAP6, MAPK1, MAPK11, MAPK14, MAPK15, MAPK3, MAPK7, MAPK8, MAPK8IP1, MAPK8IP2, MAPK9, MAPT, MARCHF7, MARK4, MAVS, MAZ, MCL1, MCOLN1, MCU, MDM2, MEFV, MEGF11, MELK, MET, MFF, MFN2, MFSD8, MGAT5, MIA, MID2, MIF, MILR1, MKNK2, MLH1, MLKL, MLLT11, MLST8, MMP1, MMP11, MMP13, MMP2, MMP9, MNT, MNX1, MOAP1, MPO, MPV17L, MRGPRX2, MRTFA, MSH2, MSH6, MSLN, MSX1, MT1G, MT3, MTA1, MTCL1, MTCL2, MTCL3, MTDH, MTF1, MTM1, MTMR3, MTMR4, MTMR8, MTMR9, MTOR, MTUS2, MUC1, MUL1, MYBBP1A, MYC, MYD88, MYH14, MYH9, MYLK, MYO5A, NACC2, NAGA, NAGLU, NAGPA, NANOS3, NAPSA, NAT1, NBN, NCK1, NCK2, NCOA4, NDEL1, NDUFA13, NDUFS3, NEDD4, NEU1, NFATC4, NFE2L2, NFKB1, NFS1, NGF, NGFR, NHERF1, NKX3-1, NLE1, NLRC4, NLRP1, NLRP2, NLRP3, NLRP6, NLRP7, NME5, NMT1, NOC2L, NOD1, NOD2, NOG, NOL3, NONO, NOS3, NOTCH1, NOTCH3, NOX1, NOX3, NOX4, NPC1, NPC2, NPRL2, NQO1, NR4A2, NR4A3, NRAS, NRBP2, NT5C, NT5E, NTF3, NTRK1, NTRK2, NUPR1, OGG1, OLFM3, OPA1, OPTN, ORMDL3, OSBPL7, OTUB1, P2RX4, P2RX7, P4HB, PADI4, PAFAH1B2, PAK1, PAK2, PAK3, PAK4, PAK5, PARK7, PARP1, PARP2, PAWR, PBK, PCBP1, PCBP2, PCGF2, PCK2, PDCD10, PDCD4, PDCD5, PDCD6, PDCD6IP, PDGFB, PDGFRB, PDHA1, PDHB, PDIA3, PDK1, PDK2, PDK4, PDPK1, PDX1, PEA15, PEBP1, PELI3, PERP, PF4, PFKFB3, PGAM5, PGD, PHB1, PHB2, PHF23, PHIP, PHKG2, PHLDA2, PHLDA3, PI4KB, PIAS4, PIDD1, PIH1D1, PIK3C2A, PIK3C3, PIK3CA, PIK3CB, PIK3CD, PIK3CG, PIK3R1, PIK3R2, PIK3R3, PIKFYVE, PIM2, PIN1, PINK1, PIP4K2A, PIP4K2B, PIP4K2C, PIP4P1, PJVK, PLA2G15, PLA2G3, PLA2G4A, PLA2G7, PLAGL2, PLAT, PLAU, PLAUR, PLCG1, PLEKHF1, PLEKHM1, PLEKHM2, PLG, PLK1, PLK2, PLK3, PLPP2, PLSCR3, PMAIP1, PML, POLB, POLDIP2, POU4F1, POU4F2, PPARD, PPARG, PPIA, PPID, PPIF, PPM1F, PPP1CA, PPP1R13B, PPP1R15A, PPP2CA, PPP2R1A, PPP2R1B, PPP2R2A, PPP2R2D, PPP2R5A, PPP3CA, PPP3CC, PPP3R1, PPT1, PPT2, PRAG1, PRDX2, PRDX4, PRELID1, PRF1, PRKAA1, PRKAA2, PRKAB1, PRKAB2, PRKACA, PRKACG, PRKAG1, PRKAG2, PRKAG3, PRKCA, PRKCB, PRKCD, PRKCI, PRKCQ, PRKCZ, PRKD1, PRKDC, PRKN, PRKRA, PRNP, PRODH, PROM2, PRP4K, PRTN3, PSAP, PSAPL1, PSEN1, PSMD10, PSME3, PTEN, PTGDR, PTGDS, PTGIS, PTGS2, PTH, PTHLH, PTK2, PTK2B, PTK6, PTPMT1, PTPN1, PTPN11, PTPN2, PTPN22, PTPRC, PTRH2, PTTG1IP, PYCARD, QARS1, QSOX1, RAB34, RAB39B, RAB3A, RAB3GAP1, RAB3GAP2, RAB7A, RAB8A, RAC1, RAC2, RACK1, RAD9A, RAF1, RALB, RANBP9, RASIP1, RB1, RB1CC1, RBCK1, RBL2, RELA, RET, RETREG1, RETREG3, RFFL, RGR, RHEB, RHOA, RHOB, RHOG, RHOT1, RHOT2, RIPK1, RIPK2, RIPK3, RMC1, RNF146, RNF152, RNF181, RNF183, RNF186, RNF31, RNF34, RNF41, RNF5, ROCK1, RPL11, RPL26, RPL8, RPS27L, RPS3, RPS6KB1, RPS7, RPTOR, RRAGA, RRAGB, RRAGC, RRAGD, RRP8, RTKN2, RTL10, RUBCN, RUBCNL, RUFY4, RYR1, RYR2, S100A13, S100A4, S100A8, S100A9, SAT1, SAT2, SATB1, SCAF11, SCARB2, SCFD1, SCG2, SCN2A, SCOC, SCRT2, SDCBP, SEC22B, SELENOK, SELENOS, SEMA7A, SENP1, SEPTIN4, SERINC3, SERPINA1, SERPINE1, SESN1, SESN2, SESN3, SFN, SFPQ, SFRP1, SFRP2, SGMS1, SGPL1, SGPP1, SGSH, SH3BP4, SH3GLB1, SH3RF1, SHARPIN, SHC1, SHH, SHISA5, SIAH1, SIAH2, SIK1, SIK2, SIRPA, SIRT1, SIRT2, SIRT3, SIVA1, SKIL, SKP2, SLC11A1, SLC11A2, SLC17A5, SLC1A5, SLC25A5, SLC2A1, SLC31A1, SLC35F6, SLC38A9, SLC39A14, SLC39A8, SLC3A2, SLC40A1, SLC7A11, SLC8A1, SMAD3, SMAD4, SMCR8, SMG1, SMPD1, SNAI1, SNAI2, SNAP23, SNAPIN, SNCA, SNRNP70, SNW1, SNX16, SNX32, SNX4, SNX5, SNX6, SOD1, SOD2, SORL1, SORT1, SP1, SP100, SPAG9, SPATA2, SPHK2, SPIB, SPINK1, SPTLC1, SPTLC2, SQLE, SQSTM1, SRC, SREBF1, SREBF2, SRPX, SST, SSTR3, SSTR5, STAT1, STAT2, STAT3, STAT4, STAT5A, STAT5B, STAT6, STBD1, STEAP3, STING1, STK11, STK24, STK25, STK3, STK4, STRADB, STUB1, STX4, STXBP1, STXBP2, STYXL1, SUMF1, SUPT5H, SVIP, SYK, SYNPO2, SYTL4, SYVN1, TAAR5, TAAR9, TAB2, TAB3, TAF9, TAF9B, TBC1D14, TBC1D25, TBK1, TCF7L2, TCIRG1, TERT, TEX264, TF, TFDP1, TFDP2, TFEB, TFPT, TFRC, TGFB1, TGFB2, TGFBR1, THBS1, TICAM1, TICAM2, TIGAR, TIMM50, TIMP1, TIMP3, TIRAP, TLE1, TLE5, TLK2, TLN1, TLR2, TLR3, TLR4, TM2D1, TMBIM1, TMBIM6, TMC8, TMEM102, TMEM106B, TMEM109, TMEM117, TMEM14A, TMEM150A, TMEM150B, TMEM150C, TMEM161A, TMEM39A, TMEM39B, TMEM59, TNF, TNFAIP3, TNFRSF10A, TNFRSF10B, TNFRSF10C, TNFRSF12A, TNFRSF19, TNFRSF1A, TNFRSF1B, TNFRSF25, TNFSF10, TNFSF12, TNK2, TOMM7, TOPORS, TP53, TP53BP2, TP53INP1, TP53INP2, TP63, TP73, TPCN1, TPCN2, TPD52L1, TPM1, TPP1, TPT1, TRADD, TRAF1, TRAF2, TRAF5, TRAF7, TRAP1, TREM2, TRIAP1, TRIB3, TRIM13, TRIM14, TRIM21, TRIM22, TRIM27, TRIM31, TRIM32, TRIM34, TRIM38, TRIM39, TRIM5, TRIM6, TRIM65, TRIM68, TRIM8, TRIML1, TRIML2, TRPM7, TSC1, TSC2, TSG101, TSLIG3A, TSPO, TUBB3, TWIST1, TXNDC12, TYK2, TYROBP, UACA, UBA5, UBB, UBE2C, UBE2K, UBE2U, UBE4B, UBQLN1, UBQLN2, UBQLN4, UCHL1, UFC1, UFL1, UFM1, ULK1, UMOD, UNC13D, UNC5B, UQCRC1, URI1, USP10, USP13, USP21, USP28, USP30, USP33, USP36, USP47, UVRAG, VAMP7, VAMP8, VDAC1, VDAC2, VDAC3, VEGFA, VNN1, VPS13C, VPS13D, VPS26A, VPS26B, VPS33A, VPS33B, VPS35, VPS37A, VPS4A, VTN, WAC, WASHC1, WDFY3, WDR24, WDR35, WDR41, WDR6, WDR81, WIPI2, WNT4, WWOX, XBP1, XIAP, YAP1, YBX3, YWHAB, YWHAE, YWHAG, YWHAH, YWHAQ, YWHAZ, ZBP1, ZBTB7A, ZC3H12A, ZC3HC1, ZDHHC3, ZEB1, ZEB2, ZFYVE16, ZKSCAN3, ZMPSTE24, ZMYND11, ZNF205, ZNF304, ZNF32, ZNF385A, ZNF385B, ZNF622, ZSWIM2

Column: 41065_2026_710_MOESM7_ESM.xlsx-Supplementary_Table_7-cor_gene; 41065_2026_710_MOESM8_ESM.xlsx-cor_cutoff_0_8-symbol
Genes (36): ABCA2, ADAMTSL4, AP5B1, CBL, CHGA, CIC, CLU, EP300, FAM246C, FASN, FOXK1, GZMB, IL6, KMT2D, MYL9, NOTCH1, PF4, PGAM5, PIEZO1, PKD1, PLEKHG6, PLSCR3, PPL, PRKACA, SELENOS, SEMA4B, SEMA7A, SESN2, SETD1B, SHH, STING1, TLN1, VAMP8, WDFY3, ZNF32, ZNF622
